Source: Rummagene, which extracts columns of genes from supplementary tables. Genes are given as human symbols even where the study used another organism, and not in the table's order.

Genes (9): MMP3, PLCG1, S100P, SNCA, WNT5A, PIR, VSX2, STC2, HADHB
Column: fgene-04-00272.nxml--Gene
Caption: a metastatic melanoma network used in previous studies on network intervention (Qian and Dougherty, **2**)  Regulatory functions in the metastatic melanoma network [Modified from Table 1 in Yousefi and Dougherty (2013)]WNT5APIRS100PRET1MMP3PLCG1MART1HADHBSNCASTC2

Paper: PMC3860259
